Source: Rummagene, which extracts columns of genes from supplementary tables. Genes are given as human symbols even where the study used another organism, and not in the table's order.

Genes (16): AMFR, DERL2, EDEM1, EDEM2, MAN1B1, MARCHF6, OS9, RNF103, RNF139, RNF185, RNF5, SEL1L, SYVN1, TRIM13, UGGT1, UGGT2
Column: mmc6.xlsx-Sheet1-Unnamed_1
Caption: stress (Figure 2B). These gene sets are listed as heatmaps and tables (Figure S3B; **Tables S5**)  Table S5. Gene list for GSEA_GOBP_ER_Mannose_Trimming, related to Figure 2

Genes (28): AGA, AMFR, DERL2, EDEM1, EDEM2, EDEM3, ENGASE, MAN1A1, MAN1A2, MAN1B1, MAN1C1, MAN2A1, MAN2A2, MAN2B1, MARCHF6, NGLY1, OGA, OS9, PARK7, RNF103, RNF139, RNF185, RNF5, SEL1L, SYVN1, TRIM13, UGGT1, UGGT2
Column: mmc7.xlsx-Sheet1-Unnamed_1
Caption: These gene sets are listed as heatmaps and tables (Figure S3B; Tables S5 and **S6**)  Table S6. Gene list for GSEA_GO_BP_Protein_Deglycosylation, related to Figure 2

Genes (118): ABCA7, ACADVL, ADD1, AMFR, ARFGAP1, ASNS, ATF3, ATF4, ATF6, ATF6B, ATP6V0D1, BAK1, BAX, BCL2L11, BFAR, BOK, CALR, CALR3, CANX, CCND1, CDK5RAP3, CLGN, COPS5, CREB3, CREB3L1, CREB3L2, CREB3L4, CREBRF, CTDSP2, CTH, CUL7, CXCL8, CXXC1, DAB2IP, DCTN1, DDIT3, DDRGK1, DDX11, DERL1, DERL2, DNAJB11, DNAJB9, DNAJC3, EDEM1, EIF2AK3, EIF2S1, EP300, ERMP1, ERN1, ERO1A, EXTL1, EXTL2, EXTL3, FGF21, FICD, FKBP14, GET3, GFPT1, GOSR2, GSK3A, HDGF, HERPUD1, HERPUD2, HSP90B1, HSPA5, HYOU1, KDELR3, KLHDC3, LMNA, MBTPS1, MBTPS2, MYDGF, NCK1, NCK2, NFE2L2, PARP16, PDIA5, PDIA6, PIGBOS1, PIK3R1, PLA2G4B, PPP1R15A, PPP1R15B, PPP2R5B, PREB, PTPN1, PTPN2, RACK1, RHBDD2, RNF121, SEC31A, SELENOS, SERP1, SHC1, SRPRA, SRPRB, SSR1, STUB1, SULT1A3, SULT1A4, SYVN1, TATDN2, TBL2, TLN1, TMED2, TMEM33, TMTC4, TPP1, TSPYL2, UFL1, VAPB, VCP, WFS1, WIPI1, XBP1, YIF1A, YOD1, ZBTB17
Column: mmc5.xlsx-Sheet1-Unnamed_1
Caption: = −2.68, p = 0.000 and FDR = 0.000, Figure S3A; Tables S3 and **S4**  Table S4. Gene list for GSEA_GOBP_ER_unfolded protein response, related to Figure 2

Genes (2445): A2ML1, A4GALT, AACS, AADAT, ABCA2, ABCA4, ABCB4, ABCB6, ABCC3, ABCC5, ABCD1, ABHD17C, ABITRAM, ABLIM1, ABLIM2, ABLIM3, ABR, ABTB2, ACAD11, ACAN, ACAP2, ACKR3, ACOT2, ACOT7, ACRBP, ACSL1, ACSL3, ACSL6, ACTB, ACTG1, ACTMAP, ACVR2A, ACYP1, ACYP2, ADA2, ADAM21, ADAM8, ADAMTS1, ADAMTS13, ADAMTS17, ADAMTS18, ADAMTS3, ADAMTS6, ADAMTS7, ADAMTSL1, ADCK2, ADCY1, ADCY10, ADCY3, ADGRA2, ADGRF4, ADGRL2, ADGRV1, ADM, ADM2, ADPRHL1, ADPRM, ADRA2B, AFAP1L2, AFF2, AGAP2, AGAP5, AGMO, AGO2, AGPAT3, AGPAT4, AGPAT5, AIF1L, AIFM2, AK7, AK8, AK9, AKAP14, AKAP3, AKNA, AKR1B1, AKT1, AKTIP, ALDH1A3, ALDH1L2, ALDH3B2, ALDOC, ALG14, ALG2, ALPG, ALPK2, ALPL, ALS2, AMD1, AMFR, AMIGO1, AMIGO2, AMOTL2, AMPD3, AMY2B, ANAPC15, ANAPC16, ANG, ANGPT4, ANGPTL2, ANGPTL5, ANKDD1A, ANKFN1, ANKRD1, ANKRD12, ANKRD23, ANKRD24, ANKRD42, ANKRD44, ANLN, ANPEP, ANXA1, ANXA3, ANXA6, ANXA9, AP1S3, AP5B1, APEX2, APLF, APLP1, APOA2, APOBEC2, APOBEC3B, APOBEC3C, APOBEC3D, APOBR, APOC1, APOD, APOL1, APOL2, AQP3, ARF4, ARFGAP3, ARG2, ARHGAP20, ARHGAP22, ARHGAP24, ARHGAP30, ARHGAP33, ARHGAP35, ARHGAP42, ARHGAP45, ARHGDIA, ARHGDIB, ARHGEF10L, ARHGEF2, ARHGEF33, ARHGEF35, ARHGEF37, ARHGEF40, ARID5B, ARIH2, ARL2, ARL2BP, ARL4A, ARL4C, ARL6IP5, ARL8A, ARL9, ARLN, ARMC10, ARMC6, ARMC7, ARMCX3, ARRDC2, ART4, ART5, ASAH2, ASAP3, ASB18, ASF1B, ASIC1, ASNS, ASPM, ASRGL1, ASS1, ATAD2, ATAD5, ATF3, ATF5, ATF6, ATF7-NPFF, ATG9B, ATL3, ATOSB, ATOX1, ATP10B, ATP13A3, ATP13A4, ATP1A4, ATP2A2, ATP2C2, ATP5F1D, ATP5MC1, ATP5MC3, ATP5MF, ATP5MJ, ATP6V0A2, ATP6V0A4, ATP6V0E1, ATP6V1B1, ATP6V1C2, ATP7B, ATP8B3, ATP8B4, ATXN7L2, AURKB, AUTS2, AVPI1, AXIN1, B3GAT3, B3GNT7, B4GALNT3, B9D1, BACC1, BACE1, BACH2, BAG1, BAHCC1, BAIAP2, BARD1, BBOF1, BBOX1, BBS12, BCAM, BCAS1, BCAT1, BCL2, BCLAF1P2, BCO1, BDH2, BEAN1, BEND6, BEND7, BEST1, BET1L, BEX5, BGN, BHLHE41, BICD2, BICDL1, BICDL2, BIRC7, BLM, BLOC1S1, BLTP3A, BLVRA, BMAL1, BMP4, BMPER, BNC2, BOK, BOLA3, BOP1, BORCS6, BRCA2, BRI3BP, BRICD5, BRIP1, BRME1, BRWD1, BSG, BTBD3, BTG3, BYSL, C10orf71, C10orf95, C17orf100, C17orf107, C19orf18, C1QTNF6, C1orf115, C1orf122, C22orf23, C2CD2L, C2orf15, C2orf66, C2orf72, C3, C3orf52, C4BPB, C5, C5orf63, C6orf141, C6orf52, C7orf57, CA13, CAB39L, CABLES2, CACFD1, CACNA1D, CACNA1F, CACNA1I, CACNB4, CADPS2, CALB2, CALHM2, CALML4, CALR, CAMK1, CAMK2N2, CAMSAP3, CAMTA2, CANX, CAPN5, CAPN6, CAPS, CARD10, CARD18, CARHSP1, CARS1, CASK, CASKIN1, CASP1, CASP14, CASP4, CASP5, CASQ1, CATSPER3, CAV1, CAV2, CAVIN4, CBLC, CBX2, CBX4, CBY1, CCDC125, CCDC126, CCDC141, CCDC163, CCDC17, CCDC171, CCDC191, CCDC30, CCDC40, CCDC7, CCDC85B, CCDC88C, CCDC91, CCDC92, CCHCR1, CCKBR, CCL22, CCNA2, CCNB1, CCND3, CCNE1, CCNE2, CCNF, CCNO, CCPG1, CCR1, CCR3, CCR7, CCT5, CCT6B, CD109, CD274, CD320, CD68, CD70, CD74, CD99L2, CDC25A, CDC42EP1, CDC42EP4, CDC45, CDC7, CDCA3, CDCA4, CDCA5, CDCA7, CDH15, CDH18, CDH24, CDH3, CDH5, CDK1, CDK14, CDK18, CDK2, CDK20, CDK2AP2, CDKN2A, CDKN2B, CDNF, CDO1, CDON, CDR2, CDRT4, CDT1, CEACAM1, CEBPG, CECR2, CELF2, CELSR2, CENPE, CENPF, CENPM, CENPQ, CENPW, CEP112, CEP126, CEP15, CEP152, CEP164, CEP19, CEP250, CEP68, CEP72, CERCAM, CERS3, CES1, CFAP107, CFAP263, CFAP53, CFAP58, CFAP61, CFAP70, CFAP92, CGA, CGB3, CGB5, CGB8, CGNL1, CGRRF1, CHAC1, CHAF1A, CHAF1B, CHD1L, CHD9NB, CHN1, CHRM4, CHRNA5, CHSY3, CIART, CIB2, CISD2, CITED4, CKAP4, CKMT1A, CKMT1B, CKMT2, CLBA1, CLCA2, CLDN1, CLDN19, CLDN8, CLEC11A, CLEC1A, CLEC2D, CLEC7A, CLGN, CLIP3, CLIP4, CLMB, CLMP, CLN6, CLPB, CLSPN, CLSTN3, CMKLR2, CMTM3, CMTM7, CMYA5, CNGB1, CNIH2, CNOT12, CNPY4, CNTNAP2, COBLL1, COCH, COG3, COL16A1, COL1A1, COL21A1, COL27A1, COL4A1, COL4A2, COL5A2, COL6A1, COL9A3, COLEC12, COLGALT1, COLGALT2, COMMD4, COMTD1, COPG1, COQ8A, CORIN, CORO1A, CORO6, CORO7, COX16, COX6B1, COX6C, COX7B, CPEB3, CPM, CPNE5, CPSF4, CPT1A, CRACD, CRACR2A, CRACR2B, CRAT, CRB3, CREB3, CREB5, CRELD1, CRELD2, CRIP2, CRISPLD1, CRISPLD2, CRLF1, CRPPA, CRYAB, CRYBA2, CRYBG1, CRYBG2, CRYGS, CRYL1, CSE1L, CSF2RB, CSF3R, CSGALNACT1, CSGALNACT2, CSRNP1, CSTA, CTAGE9, CTF1, CTH, CTNNB1, CTNNBL1, CTSC, CTSF, CTSL, CTSV, CTTNBP2, CUZD1, CX3CL1, CXADR, CXCL8, CXCR2, CXorf65, CYB561, CYB5R2, CYBA, CYBRD1, CYP11A1, CYP19A1, CYP1A1, CYP2C9, CYP2J2, CYP3A5, CYP4F3, CYP51A1, CYSLTR2, CYTH2, DAO, DAPP1, DAW1, DBI, DCDC2, DCK, DCLRE1C, DCTPP1, DDAH1, DDB2, DDIT3, DDIT4, DDR1, DDR2, DDX11, DDX39A, DDX39B, DDX43, DDX60, DEGS1, DEMA1, DENND1A, DENND6A, DENND6B, DEPDC1B, DEPP1, DERL2, DGKA, DGKD, DGKH, DGKQ, DGKZ, DHFR, DHRS2, DHTKD1, DHX15, DHX9, DIAPH2, DIO2, DIPK1A, DIPK1B, DLG5, DLGAP5, DLX5, DLX6, DMAC1, DMGDH, DMRT2, DNA2, DNAAF4, DNAAF8, DNAH10, DNAH11, DNAH17, DNAH5, DNAJB11, DNAJB9, DNAJC1, DNAJC10, DNAJC12, DNAJC15, DNAJC17, DNAJC27, DNAJC3, DNAL1, DND1, DNHD1, DNMT1, DNMT3B, DOCK4, DOK1, DORIP1, DPP3, DPPA3, DPRX, DPYSL5, DRC3, DRC7, DSC3, DSCC1, DSEL, DSP, DSTYK, DTD1, DTL, DTNB, DTWD2, DTX3L, DUOX1, DUSP16, DUSP22, DUSP4, DUSP8, DYNC2I1, DYNC2I2, DYRK4, DZANK1, E2F1, E2F2, E2F3, E2F7, E2F8, EAF2, EBAG9, EBI3, ECM1, EDEM3, EED, EEF1A2, EEF1AKMT1, EEPD1, EFHD2, EFNA3, EFNA5, EFNB2, EFNB3, EFS, EGFL7, EGR2, EHD3, EID3, EIF1, EIF4A1, EIF4E, EIF4E1B, EIF4E2, EIF4E3, EIF4EBP1, EIF4G3, EIF5A2, ELAC1, ELL3, ELMO1, ELMOD2, ELOVL2, ELOVL6, EMC10, EMILIN2, EML3, EMP3, ENC1, ENDOD1, ENDOU, ENDOV, ENG, ENO2, ENPEP, ENPP1, ENTPD2, ENTPD7, ENTREP1, EPB41L3, EPB41L5, EPHA1, EPHA2, EPHA6, EPHB4, EPN3, EPO, EPOP, EPPK1, EPS15L1, EPS8L1, EPS8L2, ERAP1, ERBB4, ERCC6, ERCC6L, ERFE, ERGIC1, ERICH2, ERLEC1, ERLIN1, ERN1, ERO1B, ERP44, ERVFRD-1, ERVMER34-1, ERVV-1, ERVV-2, ERVW-1, ESAM, ESCO2, ESPL1, ESPN, ESRRG, ETFB, ETHE1, ETV5, EVL, EXO1, EXOSC2, EXOSC6, EXPH5, EXT1, EXTL2, F2R, F5, FABP5, FAH, FAM107B, FAM111B, FAM114A1, FAM131A, FAM13A, FAM156A, FAM156B, FAM162A, FAM178B, FAM194C, FAM216A, FAM227A, FAM227B, FAM47E-STBD1, FAM53A, FAM81A, FAM89A, FAM90A1, FANCA, FANCB, FANCE, FANCI, FANCL, FAR2, FARP1, FASLG, FASTKD4, FAT2, FAXC, FBLIM1, FBLN1, FBLN2, FBN2, FBXL13, FBXL2, FBXL7, FBXO16, FBXO25, FBXO43, FBXO44, FBXW10B, FCHO1, FDXR, FEN1, FEZ1, FGD6, FGF21, FGF7, FGFR1, FHDC1, FHL1, FIBIN, FICD, FIGNL1, FILIP1, FKBP14, FKBP2, FLRT1, FLT4, FLVCR1, FLVCR2, FMNL1, FMNL2, FMO4, FMR1, FOCAD, FOSL2, FOXC1, FOXD2, FOXD4, FOXD4L1, FOXD4L5, FOXO1, FOXO4, FOXO6, FOXP2, FOXRED2, FRMD4A, FRMD7, FRMPD2, FRRS1, FRY, FRYL, FSBP, FST, FSTL3, FTH1, FTL, FUT1, FUT9, FYB1, FYB2, FYN, FYTTD1, FZD10, FZD2, FZD3, GABARAPL1, GABRG1, GABRQ, GADD45A, GADD45B, GADD45G, GALE, GALNT1, GALNT10, GALNT11, GARNL3, GARS1, GAS7, GASK1B, GAST, GATA2, GATD1, GATM, GBP1, GBP2, GBP4, GCC1, GCLM, GCM1, GCNA, GCNT1, GCNT4, GDAP1L1, GDF11, GDF6, GDPD1, GDPD4, GEMIN4, GEMIN6, GFOD1, GFPT1, GFRA3, GFY, GGH, GGT1, GHITM, GHR, GINS1, GINS2, GINS3, GJA3, GJA5, GJC1, GLB1L, GLB1L2, GLDC, GLDN, GLI3, GLIPR1, GLIS3, GLRX, GMEB1, GMNN, GMPPA, GMPPB, GMPR, GMPS, GNAI1, GNB5, GNG4, GOLGA3, GOLGA5, GOLGA6L10, GOLGA6L4, GOLGA6L9, GOLGA8A, GOLGA8B, GOLIM4, GOLPH3L, GOSR2, GPR137B, GPR155, GPR157, GPR32, GPR45, GPR78, GPR87, GPRASP1, GPRC5A, GPRIN1, GPSM2, GRAMD1B, GRAMD1C, GRAMD2A, GRAMD2B, GRB10, GREM2, GRHL3, GRIN1, GRK5, GSDMB, GSE1, GSS, GSTM1, GSTM2, GTF2IRD2, GTPBP2, GUCA1B, GUCA2A, GUCY1A2, H1-0, H1-4, H1-6, H2AC15, H2AC6, H2AX, H2AZ1, H2BC11, H2BC15, H2BC18, H2BC26, H2BC5, H3-3A, H4C14, H4C15, H4C16, HADH, HAGH, HARBI1, HAS3, HAX1, HBEGF, HCAR2, HCN2, HDAC5, HDAC7, HDHD5, HDLBP, HEBP1, HECTD4, HELLS, HELZ, HEPHL1, HERC6, HERPUD1, HES1, HES2, HES4, HHIPL2, HINT2, HIPK3, HIVEP2, HKDC1, HLA-DMA, HLA-DMB, HLCS, HM13, HMCES, HMCN1, HMCN2, HMGB1, HMGB3, HMGN2, HMOX1, HNF4A, HNRNPR, HOMER2, HOPX, HOXC13, HPDL, HRH1, HROB, HSBP1, HSD11B2, HSD17B3, HSD17B4, HSD17B7, HSD3B1, HSFX1, HSP90AA1, HSP90AB1, HSP90B1, HSPA13, HSPA2, HSPA5, HSPA8, HSPA9, HSPB6, HSPB7, HSPB8, HSPE1, HSPG2, HTRA4, HYAL2, HYCC1, HYOU1, IARS1, ICA1, ID2, IDE, IDH1, IER5L, IFFO2, IFI16, IFI27, IFI30, IFIH1, IFIT1, IFIT2, IFIT3, IFITM2, IFITM3, IFNAR1, IFRD1, IFT46, IGF1R, IGF2, IGSF1, IGSF8, IKBKE, IL15, IL15RA, IL17D, IL17RB, IL17RD, IL17RE, IL1A, IL1R1, IL20RB, IL21R, IL23A, IL27, IL31RA, IL32, ILDR2, IMPA2, INCENP, INHBA, INHBE, INMT, INPP5D, INSL4, INTS15, INTU, IP6K3, IQCK, IQUB, IRAG1, IRF1, IRF7, IRF8, IRF9, ISCU, ISG15, ISL2, ISM2, ISY1, ISY1-RAB43, ITGA1, ITGA2B, ITGA3, ITGA6, ITGAX, ITGB5, ITGB6, ITGB8, ITPK1, ITPRIP, ITPRIPL1, JAM3, JMY, JPH2, JUN, KALRN, KANK4, KAT2A, KATNAL1, KAZALD1, KAZN, KBTBD4, KCNAB2, KCNAB3, KCND1, KCNH1, KCNJ11, KCNJ6, KCNK1, KCNK2, KCNK5, KCNMB4, KCNN4, KCNS3, KCP, KCTD15, KCTD7, KDELR2, KDM2B, KDM6B, KEL, KHDRBS3, KIAA1671, KIF13B, KIF15, KIF20B, KIF3C, KIF6, KIFC1, KIRREL1, KITLG, KLC3, KLF9, KLHDC2, KLHDC7B, KLHL29, KLHL5, KLK6, KLK7, KLK8, KLRD1, KLRG2, KPTN, KRABD5, KRCC1, KREMEN2, KRT10, KRT17, KRT23, KRT80, KRT86, KRTCAP2, KRTCAP3, L1TD1, LAG3, LAIR2, LAMB2, LAMB4, LAMC2, LAMP3, LARGE2, LARP1B, LAT, LBH, LCA5L, LCN12, LCP1, LDLRAD4, LEO1, LEP, LETM2, LGALS12, LGALS16, LGALS4, LGR4, LHFPL2, LIG1, LIG4, LIMA1, LIMCH1, LINC02798, LIPG, LLGL2, LMNB1, LMNB2, LMO1, LNP1, LOC102724159, LOC102724200, LOC102724428, LOC122539214, LOXL3, LPCAT1, LPP, LPXN, LRATD1, LRATD2, LRCH3, LRG1, LRP4, LRP8, LRRC3, LRRC32, LRRC59, LRRC63, LRRC75A, LRRC8D, LRRTM4, LSM3, LSM7, LSMEM1, LTB4R, LTK, LXN, LY6G5C, LY6K, LY9, LYG1, LYN, LYPD3, LYPD4, LYPD5, LYPD6B, LYSMD3, LYSMD4, LYZ, MAB21L4, MACIR, MACROD1, MAEL, MAGEA11, MAGEE1, MAGEL2, MAGT1, MAL2, MAN1C1, MANF, MAP1A, MAP1B, MAP1LC3B, MAP1LC3B2, MAP1LC3C, MAP2K3, MAP3K10, MAP3K12, MAP3K4, MAP3K6, MAP3K8, MAP7D3, MAPK4, MAPK8IP2, MAPRE3, MARCHF1, MARCHF2, MARCHF8, MARCKSL1, MARCO, MARS1, MATCAP1, MBNL3, MBOAT2, MCAM, MCCC2, MCF2L, MCFD2, MCM10, MCM2, MCM4, MCM5, MCM6, MCM7, MCOLN1, MDFI, MDK, MDP1, MED12L, MEGF11, MEGF8, MEGF9, MEI1, MEIOSIN, MEIS2, MELTF, MERTK, METTL27, MEX3A, MFAP3L, MFGE8, MFSD6, MGAT2, MGAT4A, MGAT5B, MGST3, MIA2, MIA3, MICA, MICAL2, MICB, MICOS10, MIF4GD, MINDY1, MIP, MIS12, MISP3, MKI67, MKNK2, MKRN2OS, MLH3, MLLT1, MLPH, MLXIP, MME, MMP11, MMP15, MMP2, MOK, MON1A, MORN4, MOSPD1, MOV10L1, MPC1, MPHOSPH6, MPP2, MPV17L2, MRGPRX1, MRO, MRPL23, MRPL27, MS4A15, MSMO1, MSRA, MSRB3, MST1, MST1R, MSTO1, MSX2, MT1F, MT1X, MT2A, MTARC1, MTARC2, MTDH, MTHFD1, MTHFD2, MTHFR, MTMR7, MTNR1B, MTTP, MUC1, MUC15, MUC4, MUC5B, MVP, MXD4, MXRA8, MYB, MYBPC2, MYCL, MYCN, MYDGF, MYEOV, MYH15, MYL4, MYL6, MYO10, MYO15B, MYO19, MYO1E, MYO7A, MYOD1, N4BP2, N4BP2L1, NAA38, NAALADL2, NAE1, NAGA, NANOS1, NANS, NASP, NAT2, NAT9, NAV1, NBEA, NBPF14, NCALD, NCAPG, NCAPG2, NCAPH, NCKAP1L, NCKAP5L, NCKIPSD, NCMAP, NCOA4, NCR1, NCR3LG1, NDRG1, NDUFA2, NDUFB3, NDUFB4, NDUFS5, NECTIN1, NECTIN4, NEDD4, NEDD4L, NEDD9, NEFH, NEIL3, NEK1, NEK11, NEK5, NEK6, NET1, NEURL1, NEURL3, NEXN, NFE2, NFE2L1, NIBAN1, NIBAN2, NIPSNAP1, NIPSNAP2, NKD1, NKX3-2, NKX6-1, NLE1, NLRP12, NLRP2, NLRP4, NLRP7, NLRP9, NME1, NME1-NME2, NMRK1, NOP56, NOSTRIN, NOTCH2, NOTUM, NOXRED1, NPHP4, NPIPA3, NPIPB2, NPIPB7, NPNT, NPPB, NPR1, NQO1, NR2E1, NR4A1, NRGN, NRL, NRM, NRN1L, NRP1, NRP2, NRXN2, NSMF, NT5C2, NTHL1, NTMT2, NTNG1, NUCB2, NUDT19, NUP155, NUP160, NUP205, NUP210, NUP62, NUP85, NUPR1, NUSAP1, NUTM2D, NXN, NXPH3, OAS1, OAS3, OCLN, OCM, ODAD4, ODAM, OGDHL, OLAH, OLFM4, OLR1, OPRK1, OPTN, OR3A1, OR4F3, ORC1, OS9, OSBPL6, OSGEPL1, OSGIN1, OSMR, OSTC, OTOG, OTUB2, OVOL1, OVOL2, OXCT1, P2RX1, P3H1, P4HB, PA2G4, PABPC1L, PACC1, PACSIN3, PAGE4, PAK3, PALM3, PAN2, PAPOLA, PAQR4, PAQR8, PARD3B, PARD6G, PARM1, PARP1, PARP12, PARP14, PARP6, PARP9, PAXIP1, PBX3, PCDH1, PCDH11X, PCDH11Y, PCDHA3, PCDHAC2, PCED1B, PCK2, PCLAF, PCLO, PCMTD1, PCNA, PCSK5, PDE2A, PDGFRB, PDIA2, PDIA3, PDIA4, PDIA5, PDIA6, PDK3, PDLIM2, PDLIM3, PDSS1, PDXK, PDZK1, PEAR1, PEBP1, PEG10, PERP, PET100, PFKFB2, PGAM1, PGCKA1, PGF, PGM3, PHB1, PHC1, PHF1, PHLDB2, PHLDB3, PHLPP2, PIERCE2, PIGBOS1, PIGK, PIGU, PIK3R3, PIM2, PIMREG, PIN4, PINK1, PIP4P2, PIPOX, PITPNM2, PITX1, PIWIL4, PJA2, PJVK, PKIA, PKM, PKMYT1, PLA2G15, PLA2G2F, PLA2G4B, PLAAT4, PLAC8, PLAC8L1, PLB1, PLCD1, PLCD4, PLCE1, PLCL2, PLCXD2, PLD1, PLEK2, PLEKHA2, PLEKHG3, PLEKHG4, PLEKHG4B, PLEKHH2, PLEKHO2, PLIN4, PLK2, PLK5, PLLP, PLPP5, PLPPR3, PLSCR4, PLXDC2, PLXND1, PM20D2, PMEL, PMP22, PNLDC1, PNP, PNPLA1, PNRC1, PODXL, POF1B, POGLUT3, POLA1, POLD1, POLE, POLE2, POLH, POLR1G, POLR2L, POLR3D, POP1, POPDC3, POR, PORCN, POTEE, POTEF, POTEI, POU2F1, POU2F3, PPARD, PPARGC1A, PPARGC1B, PPFIA4, PPIA, PPIB, PPIC, PPIF, PPIL6, PPM1E, PPM1H, PPM1K, PPM1M, PPM1N, PPP1R15A, PPP1R3F, PPP1R3G, PPP2R1B, PPP2R5B, PRAF2, PRC1, PREB, PREPL, PRH2, PRICKLE2, PRIM1, PRKCE, PRKCQ, PRLR, PRMT7, PROB1, PROCR, PROM2, PROSER2, PRPH, PRPS1, PRPS2, PRR15, PRR5, PRR9, PRRG4, PRRT1, PRSS1, PRSS16, PRSS3, PRXL2B, PSAT1, PSD3, PSEN2, PSG2, PSG3, PSPH, PTBP1, PTGIS, PTGS2, PTK2B, PTMA, PTPDC1, PTPN18, PTPRE, PTPRG, PTPRH, PTPRU, PTTG1, PXK, PXYLP1, PYCR1, PYGB, PYHIN1, QSOX1, RAB11FIP4, RAB11FIP5, RAB24, RAB38, RAB39A, RAB3B, RAB43, RAB4B, RAB7B, RAB9B, RAC3, RACGAP1, RAD23A, RAD54L, RAN, RANBP1, RAPGEF3, RAPH1, RASA1, RASAL1, RASGEF1B, RASIP1, RASL11B, RASSF6, RASSF8, RBBP8NL, RBFOX1, RBKS, RBM14, RBP2, RBX1, RCAN1, RCN3, RCOR2, RDH10, RDH11, RDH13, RDH5, RDM1, REC8, RECK, REDIC1, REEP1, REEP6, RELB, RELL1, RELL2, RELT, REPS2, RFC2, RFC3, RFLNB, RFX8, RGMA, RGS2, RGS3, RGS5, RGS8, RHBDD2, RHBDF2, RHBDL1, RHOBTB1, RHOBTB2, RHPN2, RIF1, RILPL2, RLN1, RLN2, RMI2, RNASE1, RNASE4, RNASEH2C, RND3, RNF144B, RNF17, RNF185, RNF187, RNF222, RNF223, RNF24, RNF41, RNF43, RNFT1, ROBO1, ROR1, RP2, RPIA, RPN1, RPS6KA1, RPS6KA2, RPS6KA3, RPS6KA5, RPS6KC1, RPS6KL1, RRM1, RRM2, RSPH3, RTN3, RUBCNL, RWDD2A, RWDD2B, RXRA, RYR2, S100A1, S100A14, S100A16, S1PR2, SAA1, SAA2, SACS, SAMD1, SAMD12, SAMD5, SANBR, SAR1B, SARAF, SAT2, SATB2, SBSPON, SC5D, SCARA3, SCIN, SCN11A, SCN1B, SCN2A, SCN3B, SCN4A, SCRN1, SDC1, SDF2L1, SDHA, SEC11C, SEC14L4, SEC23B, SEC24D, SEC61A1, SEC63, SECTM1, SEL1L, SEL1L3, SELENBP1, SELENOK, SELENOM, SELENOS, SEMA3C, SEMA4C, SEMA4G, SEMA5A, SEMA6A, SEMA6D, SEMA7A, SEPHS2, SEPTIN3, SEPTIN9, SERP1, SERPINB12, SERPINB2, SERPINB6, SERPINB9, SERPINC1, SERPINE1, SERPINH1, SERTAD4, SERTM2, SESN1, SESN2, SESTD1, SETMAR, SETX, SF3A3, SF3B3, SFN, SFTPD, SFXN5, SGCB, SGK1, SGK3, SGMS1, SGPL1, SH2B3, SH2D1B, SH2D4A, SH2D5, SH3BGR, SH3BP1, SH3BP2, SH3TC1, SH3TC2, SHB, SHMT2, SHROOM1, SHROOM3, SIAH2, SIGLEC14, SIGLEC6, SIK1, SIRAL1, SKA3, SKI, SKIDA1, SKP2, SLA, SLC10A5, SLC12A6, SLC13A4, SLC14A1, SLC15A2, SLC16A10, SLC16A12, SLC16A4, SLC16A6, SLC19A1, SLC19A3, SLC1A2, SLC1A4, SLC1A5, SLC1A6, SLC20A1, SLC22A11, SLC22A15, SLC22A31, SLC24A1, SLC25A10, SLC25A20, SLC25A34, SLC25A51, SLC26A7, SLC26A8, SLC28A3, SLC29A1, SLC29A4, SLC2A1, SLC2A10, SLC2A11, SLC2A14, SLC2A4, SLC30A1, SLC30A2, SLC33A1, SLC35A2, SLC35B1, SLC35B3, SLC35D4, SLC36A4, SLC37A1, SLC38A3, SLC38A4, SLC39A10, SLC39A14, SLC40A1, SLC43A1, SLC44A3, SLC46A3, SLC47A2, SLC48A1, SLC4A4, SLC4A5, SLC50A1, SLC5A12, SLC60A1, SLC68A1, SLC6A15, SLC6A19, SLC6A3, SLC6A9, SLC7A11, SLC7A4, SLC7A6, SLC7A8, SLC9C1, SLCO4A1, SLFN5, SLN, SLX4, SMAD6, SMARCA2, SMARCA4, SMARCD2, SMC2, SMC4, SMCO3, SMIM1, SMIM13, SMIM14, SMIM22, SMIM29, SMIM43, SMIM5, SMPD3, SMPDL3B, SMTN, SMTNL2, SNAI1, SNRNP25, SNRPA, SNRPB, SNRPD1, SNRPD2, SNRPD3, SNRPF, SNRPG, SNTA1, SNX19, SNX24, SNX29, SOCS1, SOCS2, SORBS1, SORD, SORL1, SOS2, SOWAHC, SOWAHD, SOX6, SP6, SPANXN5, SPATA13, SPATA17, SPATA6L, SPC24, SPC25, SPCS2, SPHK1, SPIRE1, SPIRE2, SPMIP8, SPNS2, SPOCK2, SPON1, SPOUT1, SPRR2D, SPSB2, SPTBN2, SPX, SRD5A3, SRGAP2B, SRGAP2C, SRGAP3, SRP19, SRPRA, SRPRB, SRXN1, SSBP4, SSR1, SSR2, SSR3, SSR4, SSX2B, ST3GAL2, ST3GAL4, ST6GAL1, ST6GALNAC6, ST8SIA4, STAB2, STAG3, STARD4, STBD1, STC1, STC2, STEAP1, STEAP4, STIMATE, STIMATE-MUSTN1, STK26, STK31, STMN1, STMN3, STON1, STON2, STOX2, STT3A, STX5, STYXL2, SULF1, SULT1A3, SULT1A4, SULT1B1, SULT2A1, SUMO2, SUN3, SUOX, SUPT16H, SV2A, SYBU, SYDE1, SYNE1, SYNE2, SYNJ2BP-COX16, SYT16, SYT7, SYT8, SYVN1, TAC4, TADA2B, TAF4B, TAF5L, TAOK3, TAS2R3, TAS2R4, TAS2R5, TAX1BP1, TBC1D2B, TBC1D32, TBX3, TCAF1, TCEA1, TCEA3, TCEAL1, TCEAL4, TCF19, TCF7L1, TCL1B, TCN2, TCOF1, TDO2, TECPR2, TENT5A, TENT5B, TERT, TES, TESK1, TET2, TET3, TEX19, TFAP4, TFCP2L1, TFDP2, TFE3, TFEB, TFF1, TGFB1, TGFBR1, TGFBR2, TGM1, TGM2, THAP5, THAP8, THBS3, THEMIS2, THOC3, THOP1, THSD1, THSD4, TIMP1, TIMP2, TIMP3, TIMP4, TINAGL1, TIPIN, TK1, TKFC, TLCD2, TLCD5, TLE2, TLE3, TLE5, TLE6, TMC1, TMC7, TMCC3, TMED2, TMED5, TMED7, TMED7-TICAM2, TMED9, TMEFF1, TMEM106A, TMEM109, TMEM125, TMEM131L, TMEM184A, TMEM185A, TMEM217, TMEM232, TMEM263, TMEM267, TMEM268, TMEM272, TMEM31, TMEM39A, TMEM41B, TMEM44, TMEM45B, TMEM50B, TMEM52B, TMEM54, TMEM63C, TMEM68, TMEM74, TMEM88, TMPRSS2, TMPRSS3, TMPRSS6, TMSB15B, TMTC1, TNF, TNFAIP2, TNFAIP3, TNFRSF10C, TNFRSF19, TNFRSF1B, TNFRSF9, TNFSF13B, TNFSF14, TNK2, TNNI2, TNNT1, TNNT3, TNS1, TNXB, TOMM6, TONSL, TP53INP1, TP53INP2, TP73, TPD52L1, TRABD2A, TRAM1, TRAPPC6B, TRDMT1, TREML2, TRIB1, TRIB3, TRIM2, TRIM25, TRIM36, TRIM45, TRIM55, TRIM9, TRIML2, TRIQK, TRMT10C, TRPM6, TRPV2, TRPV6, TSC22D3, TSEN15, TSKU, TSPAN1, TSPAN10, TSPAN14, TSPAN5, TSPAN9, TSPOAP1, TSPYL2, TSSK3, TTBK2, TTC21A, TTC39A, TTC39B, TTC8, TTLL11, TTLL12, TTLL7, TTN, TUBA1B, TUBB, TUBB3, TUBE1, TUBGCP5, TULP1, TVP23C, TVP23C-CDRT4, TWIST1, TWSG1, TXNDC11, TXNDC16, TXNDC5, TXNIP, TYMP, TYMS, TYSND1, U2AF1L4, UBAP2L, UBASH3B, UBE2N, UBL3, UBR7, UCK2, UGGT1, UHRF1, ULBP1, ULK1, UMPS, UNC119, UNC45B, UNC5B, UNC79, UNC93A, UNG, UPP1, URB2, USH1C, USO1, USP43, USP46, VAMP4, VCAN, VDAC1, VEGFA, VGLL3, VIT, VKORC1, VMAC, VPS9D1, VSIR, VWA1, VWA3B, WARS1, WBP1, WDFY4, WDHD1, WDR12, WDR19, WDR25, WDR31, WDR41, WDR5B, WDR7, WDR76, WDR97, WHRN, WIPF1, WLS, WNK2, WNT10A, WNT3, WNT4, WNT6, WT1, WWTR1, XAF1, XAGE3, XDH, XPNPEP3, XPOT, XRCC5, XRRA1, XYLB, YIF1B, YIPF2, YKT6, YPEL2, YPEL5, YWHAH, ZAP70, ZBED3, ZBTB8A, ZC3H12B, ZC3H12C, ZC3H6, ZCWPW1, ZEB1, ZFAND2A, ZFAND3, ZFHX3, ZIC4, ZIC5, ZMAT1, ZMYM5, ZMYND12, ZMYND15, ZNF143, ZNF165, ZNF181, ZNF197, ZNF233, ZNF236, ZNF26, ZNF287, ZNF296, ZNF318, ZNF319, ZNF329, ZNF341, ZNF350, ZNF358, ZNF367, ZNF382, ZNF385C, ZNF391, ZNF396, ZNF425, ZNF467, ZNF48, ZNF488, ZNF501, ZNF503, ZNF525, ZNF528, ZNF555, ZNF569, ZNF599, ZNF624, ZNF629, ZNF641, ZNF664, ZNF668, ZNF699, ZNF70, ZNF704, ZNF709, ZNF747, ZNF750, ZNF780B, ZSWIM8, ZWINT
Column: mmc3.xlsx-Sheet1-Suppl_table_S2_Significant_DEGs_list_using_the_cut-off_padj_0_05_and_abs_log2FoldChange_1
Caption: increased and decreased respectively following Tg treatment (Padj < 0.05 and absolute fold-change ≥2, **Table S2**)  Table S2. Significant differentially expressed gene list, related to Figure 2

Paper: PMC9843443 (part 1 of 2)
